Paper: PMC12696176
Source: Rummagene, which extracts columns of genes from supplementary tables. Genes are given as human symbols even where the study used another organism, and not in the table's order.

Column: Table1.docx-0-Gene
Genes (25): GSDMD, BAD, EGFR, BID, BCL2, NLRP3, EGF, BCL6, AKT1, KDR, CASP2, RELA, MET, TGFB1, STAT1, ENDOG, PIK3CB, CASP9, NLRP6, BRAF, CAPN1, IL6, MAPK8, NTRK1, TNF

Column: Table1.docx-1-Gene
Genes (10): CAPN1, MET, KDR, TNF, RELA, AKT1, EGFR, BCL2, STAT1, BRAF

Column: Table1.docx-2-Protein
Genes (10): MET, NTRK1, EGFR, KDR, STAT1, AKT1, BRAF, CAPN1, BCL2, TNF
